Paper: PMC11022708
Source: Rummagene, which extracts columns of genes from supplementary tables. Genes are given as human symbols even where the study used another organism, and not in the table's order.

Column: ADVS-11-2306229-s004.xlsx-Sheet1-Table_S6_Combined_analysis_of_SpyCLIP-seq_and_AS_events_reveals_PQBP1_regulated_candidate_targets
Genes (554): ABCA2, ABCC1, ACIN1, ACSF2, ACTN4, ADAM9, ADGRE5, ADGRG1, AGPAT1, AGPAT4, AHDC1, AKAP8L, AKT1, ALG13, ALS2CL, ANKHD1, ANKRD11, ANKRD36B, ANO6, ANP32B, ANPEP, ANXA1, ANXA11, ANXA2, AP1B1, AP1G2, APBB2, APEH, APP, ARAP1, ARAP3, ARFGAP1, ARHGAP11A, ARHGAP22, ARHGAP23, ARHGAP29, ARHGEF40, ARIH2, ARL16, ASAH1, ASAP1, ASCC2, ASPH, ATG4B, ATP1B3, ATP2A2, ATR, ATRX, ATXN2, ATXN2L, AUP1, AURKA, B4GALT1, BAG6, BAP1, BAX, BAZ2A, BCAR3, BCL9L, BECN1, BICD1, BLTP2, BPTF, BRPF1, BTAF1, C11orf68, C12orf57, CACNB3, CALCOCO1, CANT1, CAPN15, CAPN2, CAPRIN2, CARD8, CAST, CCDC57, CCNL1, CCNL2, CD151, CD40, CD44, CD46, CDC37, CDK10, CDK11A, CDK12, CDK5RAP3, CDV3, CENPE, CHD4, CHD8, CHID1, CHLSN, CHMP4A, CHPF2, CIRBP, CIZ1, CLASRP, CLCC1, CLCN6, CLIP4, CLK1, CLPTM1L, CLSTN1, CNBP, CNOT1, COASY, COL12A1, COPA, COPE, COPS6, CPNE1, CPNE2, CPNE7, CREBZF, CS, CSNK1D, CSNK1G2, CTBP2, CTDSP2, CTNNB1, CWC25, DDR1, DDX11, DDX17, DDX42, DDX46, DDX5, DGAT1, DGCR2, DHX29, DHX30, DICER1, DIS3, DLG1, DMPK, DNAJC13, DNM1, DNM2, DOCK9, DOT1L, DPH7, DRC4, DUS1L, DVL3, DYSF, DZIP1, EDF1, EEF1D, EFR3A, EIF3F, EIF3G, EIF3H, EIF4A1, EIF4G1, EIF4G3, EIF5A, ELK3, ELOB, EMC10, EML3, ENC1, ENO2, ENOX2, ENTREP3, EP400, EPB41L2, EPHA2, EPN1, ERCC8, ETF1, ETV6, EWSR1, EXOC7, FADS3, FAM120A, FAM193B, FASTK, FBRSL1, FCHSD1, FGFR1, FMNL1, FMNL2, FMR1, FN1, FNBP4, FSTL1, FTH1, FUBP1, FUS, FXR1, GAPDH, GATAD2A, GBF1, GFUS, GGA1, GIGYF1, GIGYF2, GLS, GOLGA8A, GON4L, GRN, GSN, GTPBP1, HDAC10, HDAC7, HDLBP, HECTD1, HEXB, HIP1R, HM13, HMG20B, HMGA1, HNRNPA2B1, HNRNPC, HNRNPDL, HNRNPH1, HNRNPM, HNRNPR, HOXB3, HSF1, IDE, IGFN1, IL4R, IMMT, INPPL1, INTS1, INTS3, INTS6, IRF3, ITCH, ITGA6, ITSN1, JMJD1C, JTB, KCNN4, KDM5B, KHSRP, KIAA1217, KIF23, KIFC3, KLC1, KMT2A, KRT7, KRT8, KTN1, L2HGDH, L3HYPDH, LAMB3, LARP1, LARS1, LGALS1, LMBR1L, LPCAT1, LPIN3, LRRFIP1, LRSAM1, LTBP2, LTBP3, LTBP4, LTBR, MACF1, MAN2B1, MAN2C1, MAP4K4, MAPK8IP3, MARK3, MAST2, MED15, MED16, MEGF8, METTL3, MFSD11, MGAT4B, MGAT5, MGRN1, MICAL1, MICAL2, MICALL1, MLXIP, MORF4L2, MPDZ, MRNIP, MROH1, MRPL55, MTSS2, MUS81, MYADM, MYBL2, MYCBP2, MYLK, MYO1B, MYO9B, MYSM1, NABP1, NAP1L4, NASP, NAV2, NBEAL2, NBPF9, NCOA3, NCOR1, NCOR2, NEDD4, NEK1, NEK6, NEK9, NEMF, NEURL4, NEXN, NFATC2IP, NFIB, NFIC, NFKBIA, NIN, NKTR, NOD1, NOL4L, NOP56, NOSIP, NPEPPS, NPIPB5, NPTN, NSD2, NUCKS1, NUMA1, NUP62, OGG1, OS9, PABPC1, PABPC4, PACS2, PARP10, PARP14, PCBP2, PCGF2, PCNT, PDIA5, PGS1, PHF12, PHF20L1, PICK1, PIDD1, PIK3AP1, PIP5K1A, PLD3, PLEKHG3, PLS3, PNISR, POFUT2, POLD1, POLE, POLR1A, POLR2H, PPFIA1, PPFIBP1, PPIA, PPP1R12A, PPP1R13L, PPP2R2D, PPT1, PRDX1, PRRC2B, PRRC2C, PSMD2, PSME3, PTBP1, PTDSS1, PTK2, PTOV1, PTPN3, PTPRK, PTTG1IP, PXN, QPRT, QTGAL, RAB11FIP3, RABEP1, RABGGTA, RASAL2, RBM3, RBM39, RBM5, RECQL4, RGMB, RGS12, RHOT2, RIF1, RIOK3, RNF123, RNF17, RPL10, RPL10A, RPL13A, RPL21, RPL3, RPL41, RPS19, RPS24, RPS3, RPS5, RPTOR, RSRP1, RTEL1, RUNX1, S100A6, SACS, SAE1, SAP30BP, SAT1, SCAF1, SCARB1, SCN5A, SDCBP, SDHA, SEC16A, SEC31A, SEPTIN7, SEPTIN9, SERBP1, SETD2, SETD5, SF1, SF3B1, SGSM3, SHANK1, SHC1, SHKBP1, SIGLEC15, SKIC2, SKIC3, SLC25A3, SLC25A36, SLC25A37, SLC25A39, SLC35E2B, SLC39A13, SLC44A1, SLC4A7, SLC52A2, SLC75A1, SLMAP, SLTM, SMARCA1, SMARCD2, SMC4, SMG1, SMPD4, SNRNP70, SPATS2L, SPG7, SREBF1, SREBF2, SRRM1, SRRT, SRSF11, SRSF5, SS18, SSH1, SSR3, STARD3, STAT6, STAU1, STK25, STK4, SUGP2, SUN1, SYNGAP1, SZT2, TAF1C, TANC1, TBC1D9B, TBL1X, TBL1XR1, TCF20, TCF3, TCF7L2, TCOF1, TECR, TFRC, THOC2, TIA1, TINAGL1, TLE1, TMBIM6, TMEM259, TMEM44, TMEM87B, TMUB2, TNFAIP2, TNFRSF10B, TNPO2, TNRC18, TOLLIP, TOP3B, TOPBP1, TPCN1, TPM1, TPM2, TPP1, TRAK1, TRAPPC10, TRIM8, TRIP12, TRPT1, TRRAP, TSEN34, TSPAN14, TSPAN15, TTC14, TTC17, TUBB6, TUBGCP6, TXNRD1, TYK2, U2AF1, UBA52, UBAP2L, UBE3A, UBQLN1, UBXN1, UCKL1, UPF3A, USP11, USP32, USP34, USP48, VCF2, VEGFA, VIM, VPS13B, VPS28, VPS53, VPS9D1, WARS1, WDR37, WDR6, WDR62, WNK1, XRCC3, YBX3, YPEL5, ZC3H11A, ZC3H14, ZDHHC7, ZEB1, ZMIZ2, ZMYM2, ZMYND8, ZNF384, ZNF692, ZRANB2, ZSWIM8, ZZEF1

Column: ADVS-11-2306229-s007.xlsx-flair_es_group1_v_group2_drimse-Unnamed_3
Genes (889): AARSD1, ABHD14A-ACY1, ABHD2, ABHD4, ABI1, ABLIM1, ABLIM3, ACADM, ACBD6, ACOT9, ACP1, ACP2, ACSF2, ACTR1B, ACY1, ADAM15, ADHFE1, ADK, ADSL, AGA, AGK, AHRR, AIF1L, AKIP1, ALG5, ALG8, ALKBH3, AMN1, ANAPC16, ANKRD13C, ANLN, ANO10, ANXA2, AP1B1, AP2S1, APLP2, APOBEC3C, APOOL, APTX, ARCN1, ARFGAP2, ARFIP2, ARID4B, ARIH2, ARPC4, ASAP1, ASNS, ATG12, ATG13, ATG4A, ATG4B, ATP5F1A, ATP5F1C, ATP5MJ, ATP6AP2, ATP6V0A1, ATP6V0B, ATP6V0D1, ATP6V1C1, ATP6V1H, ATPAF2, ATRIP, ATRX, AUP1, AURKA, AURKB, AXL, AZIN1, BABAM2, BAX, BCAP31, BCKDHA, BEST1, BIRC5, BLMH, BPTF, BRD9, BRMS1, BTBD10, BTF3L4, BUB3, BUD31, C19orf53, C4orf33, C6orf52, CALCOCO1, CAP1, CAPZB, CARS1, CASP3, CBR4, CCDC47, CCNB1IP1, CCNF, CCNH, CCNL1, CCNT2, CCSER2, CCT2, CCT3, CD320, CD44, CD59, CD70, CDADC1, CDC25C, CDC45, CDCA8, CDK10, CDK4, CDK9, CDKN3, CENATAC, CENPM, CENPU, CEP63, CFDP1, CHORDC1, CIBAR1, CIRBP, CISD1, CIZ1, CKLF, CKLF-CMTM1, CLK1, CLN3, CLNS1A, CLPB, CLTA, CMC2, CNOT2, CNPY3, COA4, COASY, COPS5, COPS7A, COQ4, COQ5, COQ6, CORO7-PAM16, COX17, COX4I1, CPEB1, CPNE1, CPSF4, CRBN, CRCP, CREM, CRYL1, CS, CSDE1, CSNK1D, CSTF3, CSTPP1, CTBS, CTNNBL1, CTPS1, CUTC, CUZD1, CWC25, CYB561A3, CYB5R1, CYB5R4, CYCS, CYFIP2, CYP20A1, DCAF8, DCLRE1C, DCP1B, DCP2, DCTD, DDB2, DDR2, DDT, DDX24, DDX27, DDX46, DDX50, DEAF1, DECR1, DERL2, DGKA, DGUOK, DHX35, DHX9, DNAJC19, DNAJC7, DNAJC8, DNTTIP2, DPCD, DPF2, DPM2, DTYMK, DUSP11, DXO, DYNC1I2, DYNLT2B, DYRK4, ECHDC2, ECT2, EDEM2, EEF1AKMT1, EEF1B2, EIF2AK4, EIF2B3, EIF2B5, EIF2D, EIF2S1, EIF3H, EIF3K, EIF4A2, EIF5B, EIPR1, ELOC, ELOF1, EMP3, ENO3, EPSTI1, ERCC1, ERGIC3, ERI3, ERP29, ERP44, ESD, ETFA, ETHE1, ETV7, EVC, EWSR1, EXOC7, EXOG, EXOSC1, EXOSC8, EZH2, FAM229B, FAM24B, FBXL12, FBXO22, FIBP, FIP1L1, FLNC, FLOT2, FN3KRP, FNIP1, FTSJ1, FTSJ3, FYTTD1, FZD6, G6PC3, GALE, GALK2, GANAB, GAPVD1, GBA1, GDI1, GDI2, GFM1, GFUS, GGPS1, GGT1, GLA, GLOD4, GLYR1, GMPPA, GNB1, GNL2, GNPDA1, GOLGB1, GOLT1B, GOSR1, GOSR2, GPALPP1, GPATCH4, GPR108, GRB2, GSS, GSTO1, GSTP1, GTF2H1, GTF2H4, GTF3A, GUK1, GYG1, GYS1, HADH, HADHA, HARS1, HAT1, HAUS2, HAUS7, HDGFL3, HEMK1, HEMK2, HIBADH, HIGD1A, HIKESHI, HINT1, HJURP, HM13, HMGCL, HMGN1, HMGN2, HMGXB4, HMMR, HNRNPC, HNRNPD, HNRNPDL, HNRNPH3, HNRNPK, HNRNPM, HYCC1, IARS1, ICA1, ICAM2, IDH3A, IFI27, IFI27L1, IFITM3, IFT20, IFT43, IFT46, IFT52, IGFBP6, ILF3, IMMP1L, IMMT, IMP4, ING3, INTS11, INTS12, INTS8, IRF7, ISCU, ISOC2, ITGAE, ITPA, IVNS1ABP, JMJD6, JPT1, KANSL2, KAT5, KIAA1191, KIAA1217, KIF22, KIFBP, KLHL22, KTN1, KYAT3, LAMTOR4, LAP3, LAT2, LETMD1, LGALS3, LGALS3BP, LMAN2, LMAN2L, LMBR1L, LRPAP1, LRR1, LRRC42, LSM5, LSM7, LUC7L, LUC7L3, LY6E, LYRM1, MACROH2A1, MAGED2, MAGOHB, MANF, MAP4, MAPK8, MARS1, MAX, MBIP, MBNL2, MCM5, MCRS1, MCTP1, MDH2, MDM4, MEAF6, MEAK7, MED17, MED31, MELK, METTL22, METTL25B, METTL26, METTL6, METTL8, MFSD1, MGME1, MICU1, MITD1, MKNK1, MLH1, MMAB, MMP19, MMUT, MPC1, MPV17, MRPL1, MRPL13, MRPL20, MRPL22, MRPL23, MRPL32, MRPL37, MRPL38, MRPL39, MRPL42, MRPL43, MRPL45, MRPL47, MRPL48, MRPL52, MRPL55, MRPS18A, MRPS18C, MRPS28, MRPS31, MRRF, MTCH2, MTG2, MTHFS, MTHFSD, MTIF3, MTMR3, MVK, MYL6, MYL6B, MYLK, MYO18A, MYOF, NADSYN1, NAE1, NANS, NAP1L1, NAP1L4, NAPA, NARF, NASP, NAXD, NCOR2, NDFIP2, NDUFA10, NDUFA11, NDUFA12, NDUFA5, NDUFA7, NDUFAF1, NDUFAF3, NDUFAF5, NDUFS4, NDUFV1, NECAP1, NECAP2, NFIX, NFU1, NFYC, NGDN, NME1, NMT1, NOL8, NONO, NOP16, NOP58, NOSIP, NPM3, NPRL2, NRG1, NSD1, NSFL1C, NSMCE1, NSMCE2, NSRP1, NSUN4, NT5C3A, NTPCR, NUDC, NUDCD3, NUDT2, NUDT5, NUP42, NUP85, OAZ1, OCIAD1, OCIAD2, OLA1, OPTN, OSBPL2, OSBPL9, OSCP1, OTUD6B, OXNAD1, PAAF1, PACSIN2, PAICS, PAK1, PAM16, PCM1, PCMT1, PCMTD1, PCNA, PDCD10, PDCD6, PDE4DIP, PDLIM2, PDZD11, PEDS1-UBE2V1, PES1, PFDN5, PFKM, PGM2, PGPEP1, PHC1, PHF11, PHGDH, PHLDB2, PIGT, PIH1D1, PIMREG, PINX1, PKIG, PKM, PKNOX1, PLA2G6, PLAC8, PLEKHM1, PMF1, PMM1, PMPCA, POC1A, POLDIP3, POLR2E, POLR2G, PPA1, PPA2, PPHLN1, PPP4C, PPP6R2, PPP6R3, PPWD1, PQBP1, PRDX3, PRELID3B, PRKAB1, PRKCD, PRKDC, PRKRA, PRMT1, PRPF3, PRPF38B, PRPF40A, PRPSAP2, PRR3, PRRC2C, PSMA5, PSMB7, PSMD12, PSMD13, PSME2, PSME3, PTCD2, PTGES3, PTGES3L-AARSD1, PTGR1, PTGR2, PTPMT1, PTS, PUF60, PYGB, PYROXD1, QTGAL, RAB11FIP3, RAB28, RAB5A, RABEP1, RABEPK, RABGGTA, RABGGTB, RACK1, RAD1, RAD17, RAD23A, RAD51AP1, RAD51C, RAD54B, RAE1, RAN, RANGAP1, RBIS, RBM18, RBM23, RBM39, RBM4, RBMX, RBX1, RCC1, REXO5, RFC5, RFT1, RFXANK, RHBDD2, RHOC, RIMS2, RMDN1, RNASEH2B, RNASEK, RND3, RNF121, RNF181, RNF5, RNH1, RO60, RPE, RPL10A, RPL13A, RPL17, RPL17-C18orf32, RPL31, RPL35A, RPL5, RPL7A, RPL8, RPLP2, RPN2, RPS14, RPS15, RPS15A, RPS17, RPS19BP1, RPS20, RPS21, RPS24, RPS25, RPS5, RPS6KB1, RPS9, RRP7A, RSRC2, RSU1, RTCA, RTCB, RTRAF, RUVBL1, RWDD1, SAE1, SAFB2, SAMHD1, SAP30BP, SARNP, SARS1, SAT1, SAT2, SCFD1, SCMH1, SCYL1, SDCBP, SDR39U1, SEC11A, SEC14L1, SEC61B, SELENOF, SELENOW, SEPTIN10, SEPTIN2, SEPTIN9, SF1, SF3B1, SF3B3, SGCB, SH3GLB1, SHARPIN, SHMT2, SIRT2, SKA3, SKP1, SLC12A7, SLC20A1, SLC25A14, SLC25A17, SLC38A1, SLC38A2, SLC38A6, SLC39A9, SLC3A2, SMARCE1, SMDT1, SMG6, SMG7, SMIM29, SMNDC1, SMUG1, SNAPIN, SNF8, SNRNP70, SNRPA, SNRPA1, SNRPB, SNU13, SNX17, SNX2, SNX6, SNX8, SPAG9, SPATS2, SPCS2, SRCAP, SRP9, SRPK1, SRRM1, SRRT, SRSF3, SRSF4, SRSF5, SRSF6, SRSF7, SSBP3, SSR2, SSR4, ST13, ST20-MTHFS, STAG1, STAG2, STAT1, STING1, STK16, STK3, STN1, STOML1, STRADA, STX8, SUB1, SUCLA2, SUCLG1, SUMO3, SUN1, SUPT16H, SUPT20H, SURF2, SUSD1, SVIL, SWI5, SYTL2, TACC2, TAPBPL, TARS1, TATDN1, TAX1BP1, TBC1D23, TBCA, TBCD, TBCE, TCEA1, TCERG1, TCF25, TDP1, TEX10, TEX30, TFAM, TGDS, TGS1, THOC5, THRAP3, THUMPD2, TIMM23, TIMM50, TIMM8B, TIMMDC1, TIMP1, TKT, TM2D1, TM4SF1, TMBIM6, TMED3, TMED4, TMEM126B, TMEM147, TMEM179B, TMEM183A, TMEM214, TMEM222, TMEM234, TMEM70, TMEM71, TMUB2, TMX2, TNRC6B, TOGARAM1, TOM1, TOM1L2, TOMM20, TOMM34, TOP3B, TPD52, TPD52L2, TPM1, TPM3, TPX2, TRA2A, TRAF3, TRAPPC1, TRAPPC2L, TREX2, TRIM25, TRIP12, TRIP6, TRMO, TRMT11, TRNAU1AP, TRPC4AP, TSEN15, TSFM, TSGA10, TSLIG1, TSLIG2, TSPAN4, TSSC4, TTC12, TTC38, TTLL5, TUBE1, TXN2, TXNDC12, TXNL1, TYW1, TYW3, U2AF1, U2AF1L4, U2SURP, UACA, UAP1, UBE2A, UBE2C, UBE2V2, UBE2W, UBE3B, UBE3D, UFM1, UIMC1, UPF3A, UQCC1, UQCR11, UQCRB, UQCRC1, UQCRC2, UQCRH, UROS, USP39, USP47, UTP11, VAPB, VDAC2, VEPH1, VPS25, VPS26A, VPS29, VPS41, VSTM1, WASHC2A, WASHC3, WDR35, WDR46, WDR75, WTAP, XPA, XPNPEP3, XRCC5, XRRA1, YAF2, YBX3, YDJC, YIF1A, YME1L1, YWHAB, ZFAND1, ZMIZ1, ZMPSTE24, ZNF16, ZNF197, ZNF814, ZNG1B, ZNG1C, ZNG1E, ZNG1F, ZNHIT3, ZNRF1

Column: ADVS-11-2306229-s007.xlsx-flair_es_group1_v_group2_drimse-Unnamed_4
Genes (887): AARSD1, ABHD14A-ACY1, ABHD2, ABHD4, ABI1, ABLIM1, ABLIM3, ACADM, ACBD6, ACOT9, ACP1, ACP2, ACSF2, ACTR1B, ACY1, ADAM15, ADHFE1, ADK, ADSL, AGA, AGK, AHRR, AIF1L, AKIP1, ALG5, ALG8, ALKBH3, AMN1, ANAPC16, ANKRD13C, ANLN, ANO10, ANXA2, AP1B1, AP2S1, APLP2, APOBEC3C, APOOL, APTX, ARCN1, ARFGAP2, ARFIP2, ARID4B, ARIH2, ARPC4, ASAP1, ASNS, ATG12, ATG13, ATG4A, ATG4B, ATP5F1A, ATP5F1C, ATP5MJ, ATP6AP2, ATP6V0A1, ATP6V0B, ATP6V0D1, ATP6V1C1, ATP6V1H, ATPAF2, ATRIP, ATRX, AUP1, AURKA, AURKB, AXL, AZIN1, BABAM2, BAX, BCAP31, BCKDHA, BEST1, BIRC5, BLMH, BPTF, BRD9, BRMS1, BTBD10, BTF3L4, BUB3, BUD31, C19orf53, C4orf33, C6orf52, CALCOCO1, CAP1, CAPZB, CARS1, CASP3, CBR4, CCDC47, CCNB1IP1, CCNF, CCNH, CCNL1, CCNT2, CCSER2, CCT2, CCT3, CD320, CD44, CD59, CD70, CDADC1, CDC25C, CDC45, CDCA8, CDK10, CDK4, CDK9, CDKN3, CENATAC, CENPM, CENPU, CEP63, CFDP1, CHORDC1, CIBAR1, CIRBP, CISD1, CIZ1, CKLF, CKLF-CMTM1, CLK1, CLN3, CLNS1A, CLPB, CLTA, CMC2, CNOT2, CNPY3, COA4, COASY, COPS5, COPS7A, COQ4, COQ5, COQ6, CORO7-PAM16, COX17, COX4I1, CPEB1, CPNE1, CPSF4, CRBN, CRCP, CREM, CRYL1, CS, CSDE1, CSNK1D, CSTF3, CSTPP1, CTBS, CTNNBL1, CTPS1, CUTC, CUZD1, CWC25, CYB561A3, CYB5R1, CYB5R4, CYCS, CYFIP2, CYP20A1, DCAF8, DCLRE1C, DCP1B, DCP2, DCTD, DDB2, DDR2, DDT, DDX24, DDX27, DDX46, DDX50, DEAF1, DECR1, DERL2, DGKA, DGUOK, DHX35, DHX9, DNAJC19, DNAJC7, DNAJC8, DNTTIP2, DPCD, DPF2, DPM2, DTYMK, DUSP11, DXO, DYNC1I2, DYNLT2B, DYRK4, ECHDC2, ECT2, EDEM2, EEF1AKMT1, EEF1B2, EIF2AK4, EIF2B3, EIF2B5, EIF2D, EIF2S1, EIF3H, EIF3K, EIF4A2, EIF5B, EIPR1, ELOC, ELOF1, EMP3, ENO3, EPSTI1, ERCC1, ERGIC3, ERI3, ERP29, ERP44, ESD, ETFA, ETHE1, ETV7, EVC, EWSR1, EXOC7, EXOG, EXOSC1, EXOSC8, EZH2, FAM229B, FAM24B, FBXL12, FBXO22, FIBP, FIP1L1, FLNC, FLOT2, FN3KRP, FNIP1, FTSJ1, FTSJ3, FYTTD1, FZD6, G6PC3, GALE, GALK2, GANAB, GAPVD1, GBA1, GDI1, GDI2, GFM1, GFUS, GGPS1, GGT1, GLA, GLOD4, GLYR1, GMPPA, GNB1, GNL2, GNPDA1, GOLGB1, GOLT1B, GOSR1, GOSR2, GPALPP1, GPATCH4, GPR108, GRB2, GSS, GSTO1, GSTP1, GTF2H1, GTF2H4, GTF3A, GUK1, GYG1, GYS1, HADH, HADHA, HARS1, HAT1, HAUS2, HAUS7, HDGFL3, HEMK1, HEMK2, HIBADH, HIGD1A, HIKESHI, HINT1, HJURP, HM13, HMGCL, HMGN1, HMGN2, HMGXB4, HMMR, HNRNPC, HNRNPD, HNRNPDL, HNRNPH3, HNRNPK, HNRNPM, HYCC1, IARS1, ICA1, ICAM2, IDH3A, IFI27, IFI27L1, IFITM3, IFT20, IFT43, IFT46, IFT52, IGFBP6, ILF3, IMMP1L, IMMT, IMP4, ING3, INTS11, INTS12, INTS8, IRF7, ISCU, ISOC2, ITGAE, ITPA, IVNS1ABP, JMJD6, JPT1, KANSL2, KAT5, KIAA1191, KIAA1217, KIF22, KIFBP, KLHL22, KTN1, KYAT3, LAMTOR4, LAP3, LAT2, LETMD1, LGALS3, LGALS3BP, LMAN2, LMAN2L, LMBR1L, LRPAP1, LRR1, LRRC42, LSM5, LSM7, LUC7L, LUC7L3, LY6E, LYRM1, MACROH2A1, MAGED2, MAGOHB, MANF, MAP4, MAPK8, MAX, MBIP, MBNL2, MCM5, MCRS1, MCTP1, MDH2, MDM4, MEAF6, MEAK7, MED17, MED31, MELK, METTL22, METTL25B, METTL26, METTL6, METTL8, MFSD1, MGME1, MICOS10-NBL1, MICU1, MITD1, MKNK1, MLH1, MMAB, MMP19, MMUT, MPC1, MPV17, MRPL1, MRPL13, MRPL20, MRPL22, MRPL23, MRPL32, MRPL37, MRPL38, MRPL39, MRPL42, MRPL43, MRPL45, MRPL47, MRPL48, MRPL52, MRPL55, MRPS18A, MRPS18C, MRPS28, MRPS31, MRRF, MTCH2, MTG2, MTHFS, MTHFSD, MTIF3, MTMR3, MVK, MYL6, MYL6B, MYLK, MYO18A, MYOF, NADSYN1, NAE1, NANS, NAP1L1, NAP1L4, NAPA, NARF, NASP, NAXD, NBL1, NCOR2, NDFIP2, NDUFA10, NDUFA11, NDUFA12, NDUFA5, NDUFA7, NDUFAF1, NDUFAF3, NDUFAF5, NDUFS4, NDUFV1, NECAP1, NECAP2, NFIX, NFU1, NFYC, NGDN, NME1, NMT1, NOL8, NONO, NOP16, NOP58, NOSIP, NPM3, NPRL2, NRG1, NSD1, NSFL1C, NSMCE1, NSMCE2, NSRP1, NSUN4, NT5C3A, NTPCR, NUDC, NUDCD3, NUDT2, NUDT5, NUP42, NUP85, OAZ1, OCIAD1, OCIAD2, OLA1, OPTN, OSBPL2, OSBPL9, OSCP1, OTUD6B, OXNAD1, PAAF1, PACSIN2, PAICS, PAK1, PAM16, PCM1, PCMT1, PCMTD1, PCNA, PDCD10, PDCD6, PDE4DIP, PDLIM2, PDZD11, PEDS1-UBE2V1, PES1, PFDN5, PFKM, PGM2, PGPEP1, PHC1, PHF11, PHGDH, PHLDB2, PIGT, PIH1D1, PIMREG, PINX1, PKIG, PKM, PKNOX1, PLA2G6, PLAC8, PLEKHM1, PMF1, PMM1, PMPCA, POC1A, POLDIP3, POLR2E, POLR2G, PPA1, PPA2, PPHLN1, PPP4C, PPP6R2, PPP6R3, PPWD1, PQBP1, PRDX3, PRELID3B, PRKAB1, PRKCD, PRKDC, PRKRA, PRMT1, PRPF3, PRPF38B, PRPF40A, PRPSAP2, PRR3, PRRC2C, PSMA5, PSMB7, PSMD12, PSMD13, PSME2, PSME3, PTCD2, PTGES3, PTGES3L-AARSD1, PTGR1, PTGR2, PTPMT1, PTS, PUF60, PYGB, PYROXD1, QTGAL, RAB11FIP3, RAB28, RAB5A, RABEP1, RABEPK, RABGGTA, RABGGTB, RACK1, RAD1, RAD17, RAD23A, RAD51AP1, RAD51C, RAD54B, RAE1, RAN, RANGAP1, RBIS, RBM18, RBM23, RBM39, RBM4, RBMX, RBX1, RCC1, REXO5, RFC5, RFT1, RFXANK, RHBDD2, RHOC, RIMS2, RMDN1, RNASEH2B, RNASEK, RND3, RNF121, RNF181, RNF5, RNH1, RO60, RPE, RPL10A, RPL13A, RPL17, RPL17-C18orf32, RPL31, RPL35A, RPL5, RPL7A, RPL8, RPLP2, RPN2, RPS14, RPS15, RPS15A, RPS17, RPS19BP1, RPS20, RPS21, RPS24, RPS25, RPS5, RPS6KB1, RPS9, RRP7A, RSRC2, RSU1, RTCA, RTCB, RTRAF, RUVBL1, RWDD1, SAE1, SAFB2, SAMHD1, SAP30BP, SARNP, SAT1, SAT2, SCFD1, SCMH1, SCYL1, SDCBP, SDR39U1, SEC11A, SEC14L1, SEC61B, SELENOF, SELENOW, SEPTIN10, SEPTIN9, SF1, SF3B1, SF3B3, SGCB, SH3GLB1, SHARPIN, SHMT2, SIRT2, SKA3, SKP1, SLC12A7, SLC20A1, SLC25A14, SLC25A17, SLC38A1, SLC38A2, SLC38A6, SLC39A9, SLC3A2, SMARCE1, SMDT1, SMG6, SMG7, SMIM29, SMNDC1, SMUG1, SNAPIN, SNF8, SNRNP70, SNRPA, SNRPA1, SNRPB, SNU13, SNX17, SNX2, SNX6, SNX8, SPAG9, SPATS2, SPCS2, SRCAP, SRP9, SRPK1, SRRM1, SRRT, SRSF3, SRSF4, SRSF5, SRSF6, SRSF7, SSBP3, SSR2, SSR4, ST13, ST20-MTHFS, STAG1, STAG2, STAT1, STING1, STK16, STK3, STN1, STOML1, STRADA, STX8, SUB1, SUCLA2, SUCLG1, SUMO3, SUN1, SUPT16H, SUPT20H, SURF2, SUSD1, SVIL, SWI5, SYTL2, TACC2, TAPBPL, TARS1, TATDN1, TAX1BP1, TBC1D23, TBCA, TBCD, TBCE, TCEA1, TCERG1, TCF25, TDP1, TEX10, TEX30, TFAM, TGDS, TGS1, THOC5, THRAP3, THUMPD2, TIMM23, TIMM50, TIMM8B, TIMMDC1, TIMP1, TKT, TM2D1, TM4SF1, TMBIM6, TMED3, TMED4, TMEM126B, TMEM147, TMEM179B, TMEM183A, TMEM214, TMEM222, TMEM234, TMEM70, TMEM71, TMUB2, TMX2, TNRC6B, TOGARAM1, TOM1, TOM1L2, TOMM20, TOMM34, TOP3B, TPD52, TPD52L2, TPM1, TPM3, TPX2, TRA2A, TRAF3, TRAPPC1, TRAPPC2L, TREX2, TRIM25, TRIP12, TRIP6, TRMO, TRMT11, TRNAU1AP, TRPC4AP, TSEN15, TSFM, TSGA10, TSLIG1, TSLIG2, TSPAN4, TSSC4, TTC12, TTC38, TTLL5, TUBE1, TXN2, TXNDC12, TXNL1, TYW1, TYW3, U2AF1, U2AF1L4, U2SURP, UACA, UAP1, UBE2A, UBE2C, UBE2V2, UBE2W, UBE3B, UBE3D, UFM1, UIMC1, UPF3A, UQCC1, UQCR11, UQCRB, UQCRC1, UQCRC2, UQCRH, UROS, USP39, USP47, UTP11, VAPB, VDAC2, VEPH1, VPS25, VPS26A, VPS29, VPS41, VSTM1, WASHC2A, WASHC3, WDR35, WDR46, WDR75, WTAP, XPA, XPNPEP3, XRCC5, XRRA1, YAF2, YBX3, YDJC, YIF1A, YME1L1, YWHAB, ZFAND1, ZMIZ1, ZMPSTE24, ZNF16, ZNF197, ZNF814, ZNG1B, ZNG1E, ZNG1F, ZNHIT3, ZNRF1
